Source: Rummagene, which extracts columns of genes from supplementary tables. Genes are given as human symbols even where the study used another organism, and not in the table's order.

Genes (4): EXOSC8 EXOSC9 EXOSC10 EXOSC2
Column: gkn812.nxml--No
Caption: All plasmids and lentiviral vectors used in this study are listed in **Table 1**  Plasmids used in this study: final (in bold) and intermediate constructsp1p2p3p4p5p6p7p8p9p10

Paper: PMC2588522
